Paper: PMC10701872
Source: Rummagene, which extracts columns of genes from supplementary tables. Genes are given as human symbols even where the study used another organism, and not in the table's order.

Column: ao3c06485_si_003.xlsx-MCC-Unnamed_3
Caption: ao3c06485_si_003.xlsx
Genes (9): PECAM1, PIK3CA, VPS39, NOTCH1, VIM, ESR1, MAPK8, HRAS, STAT3

Column: ao3c06485_si_003.xlsx-Bottleneck-Unnamed_3
Caption: ao3c06485_si_003.xlsx
Genes (10): MAPK8, LAMP1, YWHAB, GSN, HRAS, NOTCH1, KEAP1, ARHGDIA, PIK3CA, ESR1

Column: ao3c06485_si_003.xlsx-EcCentricity-Unnamed_3
Caption: ao3c06485_si_003.xlsx
Genes (10): APP, VDAC1, BID, MAPK8, ESR1, KEAP1, BCAR1, ARHGEF1, SQSTM1, EZR

Column: ao3c06485.nxml--user_ID; ao3c06485.nxml--ensemble_gene_ID; ao3c06485.nxml--symbol; ao3c06485_si_011.xlsx-Final_Brain_mirnet_mir_gene-symbol; ao3c06485_si_011.xlsx-Final_Brain_mirnet_mir_gene-embl; and 2 more
Caption: or indirectly interact with SARS-CoV-2 ORF3a (here we considered the protein list depicted in **Table 1**)  ORF3a Directly Interacting ProteinsCLCC1ARL6IP6TRIM59VPS11ALG5VPS39HMOX1SUN2
Genes (8): HMOX1, VPS11, ALG5, ARL6IP6, SUN2, CLCC1, VPS39, TRIM59

Column: ao3c06485_si_002.xlsx-Tissue_specific_analysis-symbol1
Caption: ao3c06485_si_002.xlsx
Genes (138): BLVRB, CAV3, SLC16A7, GBE1, CREB3, HRAS, PIP4K2C, STX17, MRPL12, COPB1, BCAR1, TMEM86B, CLCC1, GSTM1, APP, UBR1, PRKAA1, VIM, SNX3, PDIA6, TSG101, NPAT, PIP4K2B, TRIM59, ZDHHC21, ISOC2, CUL3, HSCB, TMBIM6, HMGN2, NECAB2, AGO3, ARHGEF1, TSPAN15, PTPRG, RAB9A, ESR1, YWHAB, MPPE1, DLK2, DISC1, ACADS, DAZAP2, RASSF3, PIN1, SCRIB, ARL6IP6, RAB5C, COPS7B, TMEM205, PKD2, DUSP3, SH3GL3, CHMP6, UBE2K, EIF2B1, CDK5, NRM, TMEM17, HMOX1, COX15, VDAC1, HNRNPH1, SLC1A5, FKBP14, TMEM266, SPINT2, MACROH2A1, SYNE1, UGP2, VPS11, SKP1, CSGALNACT2, DRD2, WDR6, METAP2, ARHGDIA, SPRED1, CUL1, MAPK8, TBXA2R, GMCL1, PMVK, TCTN2, CBFB, TCTN3, MGST3, EDA, USP54, LRSAM1, ZNRF4, SMG1, TCTN1, SCARA3, FTSJ1, LAMP1, TBCE, TRIM32, DNAJB6, YKT6, GTF2I, SUN2, GSN, ASL, TMEM43, PIP4K2A, FGFR3, MKI67, RBM14, EMD, SEMA7A, EBP, PVR, EZR, ATP5F1D, SAMTOR, PECAM1, PLSCR1, BID, TJP1, STAT3, P2RY6, ECPAS, GOLGA7B, TMEM63A, KLF11, AQP6, RILP, ZCCHC8, NOTCH1, CANX, MARK3, SLC10A1, VPS39, COQ9, SGPL1, TGFBRAP1, PIK3CA

Column: ao3c06485_si_002.xlsx-Tissue_specific_analysis-symbol2
Caption: ao3c06485_si_002.xlsx
Genes (72): ABHD5, ALG5, RILP, UBE2J2, ELOVL4, TBC1D22B, ADGRG5, ARL13B, SMO, ELOVL5, VPS11, HLA-C, KASH5, UVRAG, CYB561, JAGN1, SEC22A, CDK15, PARVA, STIM2, BTRC, ECSIT, HMOX1, RUSF1, SUN2, CLCC1, AQP6, TEX264, FBXW11, TMEM14B, POT1, PLLP, STX1A, LRRC27, SYVN1, TIMMDC1, CHMP4A, MIMS2, FAM174A, FBXL4, ARL6IP6, TRIM59, TLCD4, BLZF1, SEC11C, GOLT1B, UGT8, TMEM80, TMEM216, VAV3, TERF1, ZDHHC22, TFIP11, UBE2W, ERGIC3, CAMSAP3, SLC39A8, NRM, CYBRD1, ADAM33, VTI1B, PNPO, RPS6KC1, SQSTM1, ELOVL6, CSGALNACT2, NAA50, MSMO1, DERL1, SRPRB, VPS39, USP20

Column: ao3c06485_si_002.xlsx-Tissue_specific_analysis-symbol1_1
Caption: ao3c06485_si_002.xlsx
Genes (135): TMEM43, FKBP14, TGFBRAP1, ZCCHC8, HSCB, ISOC2, PTPRG, ESR1, SPRED1, GBE1, VDAC1, DNAJB6, EDA, AGO3, APP, SGPL1, PDIA6, PMVK, VPS39, COQ9, HMGN2, RILP, SEMA7A, TJP1, ARHGDIA, TSPAN15, RASSF3, VIM, GSTM1, ECPAS, PLSCR1, PIP4K2A, SLC10A1, TBXA2R, MKI67, ZDHHC21, TBCE, SLC16A7, TMEM86B, CUL1, CLCC1, AQP6, ASL, SH3GL3, ZNRF4, TMBIM6, SCRIB, CUL3, NRM, PVR, PIN1, TSG101, EBP, SKP1, MACROH2A1, PECAM1, DLK2, TMEM205, HRAS, UBE2K, PIP4K2C, SUN2, TCTN3, DISC1, MRPL12, NPAT, NOTCH1, SMG1, YWHAB, PIP4K2B, PRKAA1, USP54, STAT3, LAMP1, UGP2, GOLGA7B, SYNE1, FTSJ1, EZR, DRD2, SLC15A3, GSN, SPINT2, TRIM32, MGST3, CAV3, CSGALNACT2, ARL6IP6, BCAR1, PIK3CA, CHAT, ACADS, TRIM59, RBM14, SNX3, CBFB, KLF11, CLDN4, SAMTOR, CREB3, COPB1, FGFR3, UBR1, BID, COX15, ARHGEF1, MPPE1, HMOX1, DUSP3, CHMP6, EMD, TCTN1, DAZAP2, HNRNPH1, RAB9A, MARK3, PKD2, BLVRB, STX17, EVC2, VPS11, EIF2B1, ATP5F1D, TMEM63A, SLC1A5, GMCL1, RAB5C, COPS7B, YKT6, METAP2, TCTN2, WDR6, AOC3, CANX, MAPK8

Column: ao3c06485_si_002.xlsx-Tissue_specific_analysis-symbol2_1
Caption: ao3c06485_si_002.xlsx
Genes (73): SRPRB, CD79A, UNC93B1, FBXL4, ADGRE5, PDZK1IP1, ELOVL5, SQSTM1, DERL1, RPS6KC1, ERGIC3, ALG5, TFIP11, TERF1, CLCC1, BTRC, PTGER4, TMEM216, AQP6, USP20, PNPO, SYVN1, ADGRG5, CHMP4A, CRB3, ECSIT, HMOX1, MSMO1, MIMS2, PLLP, POT1, PCDHB7, CDK15, SEC11C, ARL6IP6, JAGN1, SMO, ABHD5, CYBRD1, VPS11, CAMSAP3, VPS39, KASH5, NAA50, RILP, UVRAG, VTI1B, NRM, CYB561, VAV3, PARVA, SLC39A8, TIMMDC1, HLA-C, TMEM80, STX1A, CMTM2, CSGALNACT2, UBE2W, GOLT1B, UBE2J2, TMEM14B, SUN2, ARL13B, TRIM59, RUSF1, STIM2, LRRC27, TBC1D22B, TEX264, FAM174A, FBXW11, ADAM33

Column: ao3c06485_si_002.xlsx-Tissue_specific_analysis-symbol1_2
Caption: ao3c06485_si_002.xlsx
Genes (124): SGPL1, TBXA2R, ESR1, TMEM205, MARK3, SLC15A3, SH3GL3, PIP4K2C, PIP4K2A, HRAS, ISOC2, TJP1, RAB9A, CUL1, TMEM266, SPINT2, EZR, STX17, SEMA7A, HMGN2, TSG101, HNRNPH1, SAMTOR, UGP2, GBE1, YWHAB, SLC10A1, TRIM32, SLC1A5, MGST3, HMOX1, UBE2K, PVR, CREB3, PIK3CA, NRM, MAPK8, SMG1, ARHGEF1, GMCL1, GSTM1, BCAR1, ARL6IP6, EMD, RBM14, YKT6, VDAC1, PIP4K2B, ARHGDIA, PLSCR1, ACADS, DUSP3, STAT3, AQP6, BLVRB, SLC16A7, CHMP6, SCRIB, METAP2, DNAJB6, EDA, CANX, CBFB, ATP5F1D, TMBIM6, NPAT, TBCE, ECPAS, TMEM63A, AOC3, BID, FKBP14, SKP1, TCTN1, ZNRF4, PECAM1, EBP, SNX3, LAMP1, CLCC1, SPRED1, TCTN3, PMVK, COX15, PRKAA1, CAV3, PTPRG, CUL3, RAB5C, USP54, SYNE1, CSGALNACT2, APP, MKI67, KLF11, TGFBRAP1, GTF2I, VPS39, ASL, DAZAP2, DISC1, TMEM43, VIM, MPPE1, AGO3, WDR6, DRD2, COPB1, PDIA6, GSN, UBR1, FTSJ1, SUN2, HSCB, P2RY6, RILP, TCTN2, PKD2, COPS7B, VPS11, NOTCH1, TSPAN15, ZCCHC8, COQ9

Column: ao3c06485_si_002.xlsx-Tissue_specific_analysis-symbol2_2
Caption: ao3c06485_si_002.xlsx
Genes (59): SRPRB, SQSTM1, EPN3, VAV3, ALG5, MIMS2, SMO, VPS39, CD79A, TLCD4, FBXW11, KASH5, CLCC1, RUSF1, STX1A, ARL6IP6, SLC39A8, PARVA, SEC11C, CYBRD1, AQP6, DERL1, TFIP11, GOLT1B, TERF1, CHMP4A, CMTM2, TMEM80, TIMMDC1, ELOVL5, MSMO1, HMOX1, USP20, NAA50, ADAM33, TBC1D22B, HLA-C, SYVN1, JAGN1, ELOVL6, TEX264, RPS6KC1, PNPO, CYB561, FAM174A, UVRAG, FBXL4, SUN2, PTGER4, TMEM14B, POT1, ADGRE5, RILP, VPS11, TMEM216, BTRC, ERGIC3, STIM2, ARL13B

Column: ao3c06485_si_002.xlsx-Interacting_proteins-Unique_Interacting_proteins
Caption: ao3c06485_si_002.xlsx
Genes (10): BLZF1, SCARA3, UGT8, ZDHHC22, NECAB2, ELOVL4, LRSAM1, TMEM17, CDK5, SEC22A

Column: ao3c06485_si_002.xlsx-Interacting_proteins-Unnamed_1
Caption: ao3c06485_si_002.xlsx
Genes (7): CHAT, PDZK1IP1, PCDHB7, EVC2, UNC93B1, CRB3, CLDN4

Column: ao3c06485_si_002.xlsx-Interacting_proteins-Unnamed_3
Caption: ao3c06485_si_002.xlsx
Genes (163): NOTCH1, TMEM216, RAB5C, RILP, DNAJB6, POT1, ZNRF4, TIMMDC1, ARL13B, ISOC2, KLF11, UBE2K, BTRC, NAA50, HRAS, SEC11C, TRIM32, TMEM43, UGP2, TMEM80, STIM2, CLCC1, PIK3CA, HSCB, TSG101, HMOX1, SNX3, CREB3, CBFB, PIP4K2C, FBXL4, ECPAS, MARK3, EBP, ATP5F1D, ASL, SRPRB, MAPK8, SLC10A1, SLC16A7, FTSJ1, RAB9A, NRM, SH3GL3, TEX264, TJP1, TMEM63A, SPINT2, STX1A, BID, FKBP14, TMBIM6, GMCL1, DAZAP2, ARL6IP6, FAM174A, PLSCR1, MKI67, AGO3, RPS6KC1, CAV3, FBXW11, CYB561, ZCCHC8, NPAT, EMD, TBC1D22B, CHMP4A, PECAM1, PRKAA1, JAGN1, SUN2, PIP4K2A, MGST3, CSGALNACT2, UVRAG, BLVRB, SYNE1, ALG5, TMEM14B, TERF1, TFIP11, UBR1, TGFBRAP1, LAMP1, VPS11, YWHAB, CYBRD1, VIM, AQP6, SPRED1, DUSP3, STAT3, SYVN1, ARHGDIA, SQSTM1, HNRNPH1, STX17, CHMP6, METAP2, MSMO1, SKP1, SGPL1, SCRIB, SMO, VAV3, DISC1, COPS7B, CANX, VPS39, ELOVL5, ACADS, TBXA2R, RUSF1, MPPE1, USP54, RBM14, GSTM1, PIP4K2B, YKT6, SLC39A8, USP20, COPB1, COQ9, CUL3, ESR1, WDR6, VDAC1, GOLT1B, BCAR1, PKD2, TBCE, TCTN1, KASH5, DERL1, EZR, HLA-C, PTPRG, PMVK, MIMS2, SMG1, PNPO, DRD2, SEMA7A, TSPAN15, GSN, PDIA6, TCTN2, GBE1, ADAM33, SAMTOR, ERGIC3, APP, COX15, SLC1A5, EDA, CUL1, TCTN3, TMEM205, HMGN2, PARVA, PVR, ARHGEF1

Column: ao3c06485_si_002.xlsx-Interacting_proteins-All_interacting_proteins
Caption: ao3c06485_si_002.xlsx
Genes (199): TSPAN15, SLC16A7, SPRED1, VPS39, SH3GL3, HNRNPH1, BLZF1, GOLT1B, UGT8, TJP1, SGPL1, TMEM80, EZR, USP20, STAT3, CYBRD1, UVRAG, CYB561, UBE2J2, SMO, TMBIM6, TMEM216, VPS11, DAZAP2, CDK5, FGFR3, ATP5F1D, GMCL1, MACROH2A1, TSG101, VAV3, FBXL4, RBM14, DRD2, CDK15, NOTCH1, MRPL12, BTRC, HRAS, GOLGA7B, YWHAB, TFIP11, COPB1, VDAC1, RAB5C, NPAT, ADGRG5, SAMTOR, AGO3, SLC10A1, NRM, ABHD5, PVR, CAV3, CHMP4A, PIN1, ELOVL6, CLCC1, LRSAM1, CAMSAP3, SYNE1, PIP4K2B, TBXA2R, MGST3, EDA, PKD2, ACADS, UGP2, ALG5, RUSF1, PARVA, STIM2, GTF2I, HLA-C, ERGIC3, SRPRB, ESR1, RPS6KC1, PIP4K2A, SEC22A, SUN2, KASH5, ASL, PRKAA1, TIMMDC1, PTPRG, RAB9A, ARHGDIA, LRRC27, DISC1, MSMO1, ELOVL4, ECPAS, TBC1D22B, GBE1, MPPE1, TMEM14B, SLC39A8, ARL13B, APP, FAM174A, SCARA3, HMOX1, PLLP, USP54, ZNRF4, POT1, TERF1, TMEM17, CHMP6, SKP1, PIK3CA, FTSJ1, DERL1, ARL6IP6, TMEM266, BID, EIF2B1, GSN, METAP2, PLSCR1, KLF11, COQ9, SCRIB, SQSTM1, RASSF3, ISOC2, TMEM86B, DUSP3, UBE2K, DLK2, MIMS2, COX15, GSTM1, TCTN3, ZDHHC22, FBXW11, SNX3, MKI67, COPS7B, PECAM1, VTI1B, NECAB2, TCTN2, WDR6, STX17, ZCCHC8, HMGN2, TBCE, TMEM63A, SPINT2, MAPK8, EBP, TEX264, CUL3, RILP, ELOVL5, CREB3, VIM, FKBP14, CUL1, SEMA7A, DNAJB6, BCAR1, YKT6, PNPO, TCTN1, SYVN1, JAGN1, NAA50, TLCD4, UBE2W, LAMP1, ZDHHC21, TRIM32, ARHGEF1, CBFB, SMG1, TGFBRAP1, SEC11C, CSGALNACT2, PMVK, ECSIT, PIP4K2C, HSCB, ADAM33, CANX, TRIM59, BLVRB, SLC1A5, PDIA6, STX1A, EMD, P2RY6, TMEM205, UBR1, TMEM43, MARK3, AQP6

Column: ao3c06485_si_002.xlsx-Interacting_proteins-Unnamed_6
Caption: ao3c06485_si_002.xlsx
Genes (197): PCDHB7, YKT6, MPPE1, NRM, PMVK, UNC93B1, VIM, CBFB, SLC16A7, ACADS, ARHGEF1, FBXW11, TERF1, CD79A, SLC15A3, TGFBRAP1, MSMO1, GMCL1, PIP4K2A, AGO3, EBP, CREB3, APP, SLC1A5, TJP1, CSGALNACT2, RUSF1, GOLT1B, EVC2, TEX264, COPB1, HNRNPH1, SPINT2, CHMP4A, SEC11C, SMO, PIP4K2C, HRAS, CANX, RAB5C, NPAT, DRD2, SYVN1, CUL3, SH3GL3, CYBRD1, VDAC1, TMEM80, HSCB, PKD2, PVR, EZR, COQ9, TSPAN15, RPS6KC1, DLK2, ABHD5, PDZK1IP1, VPS39, FAM174A, AOC3, SPRED1, SRPRB, PTGER4, PTPRG, EDA, PNPO, TBXA2R, TMEM63A, SEMA7A, HMOX1, ECSIT, ESR1, TSG101, CLDN4, CRB3, ASL, TMEM14B, JAGN1, SKP1, COX15, UBE2W, CHAT, TRIM32, HMGN2, DNAJB6, SAMTOR, FKBP14, ADGRE5, SLC39A8, STX17, CHMP6, SQSTM1, GBE1, YWHAB, ATP5F1D, KASH5, VTI1B, ZDHHC21, UBR1, NOTCH1, GSTM1, ARL13B, PIN1, DISC1, MIMS2, USP54, PDIA6, PRKAA1, SCRIB, ZCCHC8, METAP2, ISOC2, CLCC1, TMEM43, UVRAG, TRIM59, SLC10A1, STAT3, STIM2, TCTN2, MKI67, BTRC, TBCE, ADGRG5, PLSCR1, TIMMDC1, LRRC27, GSN, UBE2J2, PECAM1, KLF11, CYB561, FGFR3, BCAR1, USP20, STX1A, SNX3, WDR6, RASSF3, ARL6IP6, UBE2K, TMEM205, RAB9A, MGST3, EMD, MRPL12, SGPL1, ELOVL5, ADAM33, ERGIC3, TMEM86B, TFIP11, DERL1, TMEM216, PIP4K2B, VPS11, GOLGA7B, TMBIM6, FTSJ1, DUSP3, PARVA, COPS7B, CMTM2, TCTN3, ARHGDIA, UGP2, RILP, PIK3CA, BLVRB, CAV3, BID, SUN2, MARK3, TBC1D22B, AQP6, EIF2B1, POT1, HLA-C, CUL1, CDK15, DAZAP2, PLLP, FBXL4, ECPAS, SMG1, MAPK8, RBM14, TCTN1, ALG5, SYNE1, LAMP1, NAA50, CAMSAP3, VAV3, MACROH2A1, ZNRF4

Column: ao3c06485_si_002.xlsx-Interacting_proteins-Unnamed_7
Caption: ao3c06485_si_002.xlsx
Genes (175): FTSJ1, EZR, ISOC2, TBXA2R, VAV3, CLCC1, STIM2, TBCE, STX1A, NOTCH1, MIMS2, PRKAA1, SYVN1, TMEM205, TBC1D22B, DUSP3, SLC15A3, RBM14, RAB5C, EBP, MAPK8, PNPO, TRIM32, PIP4K2A, BID, GSN, FAM174A, AOC3, TMEM63A, NAA50, GTF2I, ARHGEF1, HMGN2, PLSCR1, VIM, SMG1, ELOVL6, COPB1, PIP4K2C, WDR6, UGP2, ERGIC3, TCTN3, SEC11C, TJP1, FBXL4, SNX3, TSPAN15, TGFBRAP1, MARK3, COPS7B, PIP4K2B, VDAC1, UBE2K, ASL, DNAJB6, APP, RAB9A, BCAR1, UBR1, TLCD4, ELOVL5, PVR, ZNRF4, TIMMDC1, CREB3, ADAM33, PTPRG, CHMP4A, ARL6IP6, MGST3, METAP2, TEX264, TCTN2, TMBIM6, HRAS, EPN3, GMCL1, TMEM80, PKD2, SRPRB, COQ9, PTGER4, SH3GL3, SKP1, POT1, PDIA6, CSGALNACT2, FBXW11, BTRC, PMVK, MKI67, YWHAB, USP54, DISC1, STAT3, ALG5, AQP6, NRM, CUL3, SAMTOR, GSTM1, TERF1, TMEM216, SMO, HLA-C, EDA, SQSTM1, SUN2, ACADS, BLVRB, COX15, VPS39, TMEM43, DERL1, CYBRD1, CYB561, AGO3, CUL1, MSMO1, ADGRE5, SPRED1, GBE1, TSG101, SPINT2, ESR1, TMEM266, MPPE1, ARL13B, USP20, TFIP11, RILP, HSCB, SLC39A8, DRD2, SCRIB, TMEM14B, CD79A, VPS11, SGPL1, SYNE1, CBFB, PECAM1, CAV3, CHMP6, ARHGDIA, CMTM2, LAMP1, TCTN1, STX17, ATP5F1D, CANX, P2RY6, SLC16A7, KLF11, YKT6, NPAT, JAGN1, RPS6KC1, RUSF1, ECPAS, KASH5, UVRAG, SEMA7A, EMD, HNRNPH1, DAZAP2, PIK3CA, PARVA, GOLT1B, SLC10A1, HMOX1, FKBP14, ZCCHC8, SLC1A5

Column: ao3c06485_si_009.xlsx-DEG_Brain_down-Gene
Caption: ao3c06485_si_009.xlsx
Genes (23): LRSAM1, GMCL1, MARK3, CYBRD1, ARL13B, BLVRB, TEX264, ECSIT, COQ9, HMGN2, MPPE1, LRRC27, TRIM32, EZR, SNX3, TCTN1, TCTN3, GTF2I, EDA, TFIP11, ELOVL4, UVRAG, TCTN2

Column: ao3c06485_si_009.xlsx-DEG_Brain_UP-Gene
Caption: ao3c06485_si_009.xlsx
Genes (29): TBC1D22B, MSMO1, PDIA6, CREB3, SPRED1, ELOVL5, CSGALNACT2, STAT3, PVR, DUSP3, PARVA, ZDHHC21, PIP4K2A, TSPAN15, CANX, UBE2W, RASSF3, GBE1, TMEM43, RAB9A, HMOX1, SGPL1, PRKAA1, GOLT1B, TERF1, YWHAB, COX15, VIM, SCARA3

Column: ao3c06485_si_009.xlsx-DEG_Heart_down-Ensemble; ao3c06485_si_009.xlsx-DEG_Heart_down-Gene
Caption: ao3c06485_si_009.xlsx
Genes (51): JAGN1, VPS39, MPPE1, CAV3, TIMMDC1, TEX264, EPN3, SUN2, DAZAP2, SQSTM1, SMO, COPS7B, GTF2I, PNPO, PIP4K2C, VPS11, ADGRE5, RAB9A, DNAJB6, KLF11, HMGN2, TCTN3, TMEM216, POT1, ACADS, TERF1, MGST3, CYB561, COQ9, EMD, FTSJ1, METAP2, FKBP14, SLC10A1, PMVK, VDAC1, BLVRB, HNRNPH1, WDR6, MSMO1, TFIP11, RILP, EBP, MARK3, CREB3, HRAS, DISC1, TMEM63A, STIM2, SGPL1, TMBIM6

Column: ao3c06485_si_009.xlsx-DEG_Heart_UP-Ensemble; ao3c06485_si_009.xlsx-DEG_Heart_UP-Gene
Caption: ao3c06485_si_009.xlsx
Genes (38): SH3GL3, PVR, SLC16A7, SYNE1, ESR1, PARVA, TSPAN15, PIP4K2A, TBC1D22B, FBXW11, HLA-C, CSGALNACT2, SEMA7A, CUL1, SLC39A8, CBFB, P2RY6, DRD2, APP, PIK3CA, ELOVL6, NRM, STAT3, GBE1, USP54, SAMTOR, TCTN2, VAV3, ELOVL5, PECAM1, CD79A, NPAT, SLC15A3, PTPRG, PLSCR1, UGP2, TGFBRAP1, SMG1

Column: ao3c06485_si_009.xlsx-DEG_Lung_down-Ensemble
Caption: ao3c06485_si_009.xlsx
Genes (38): HNRNPH1, MGST3, CYBRD1, UBE2J2, ADGRE5, VPS11, ARHGEF1, NOTCH1, MARK3, SUN2, CHMP4A, CUL1, FBXL4, USP20, ASL, SYVN1, TMEM205, PTPRG, ECSIT, TEX264, BLVRB, EMD, TMEM86B, TCTN2, EZR, SPRED1, TRIM32, ARL13B, TFIP11, VIM, DUSP3, FGFR3, DAZAP2, CHMP6, VTI1B, ACADS, BCAR1, ATP5F1D

Column: ao3c06485_si_009.xlsx-DEG_Lung_down-Gene
Caption: ao3c06485_si_009.xlsx
Genes (39): ATP5F1D, CHMP4A, EZR, ADGRE5, TMEM86B, USP20, HNRNPH1, TBCE, TRIM32, ACADS, VPS39, VPS11, EMD, ARL13B, TEX264, FBXL4, SPRED1, CYBRD1, ECSIT, MARK3, CUL1, ARHGEF1, MGST3, TMEM205, SYVN1, DUSP3, ASL, TCTN2, PTPRG, BCAR1, SUN2, CHMP6, VIM, UBE2J2, VTI1B, BLVRB, NOTCH1, TFIP11, FGFR3

Column: ao3c06485_si_004.xlsx-PPI_network_with_cluster_parame-display_name
Caption: ao3c06485_si_004.xlsx
Genes (168): TBCE, SGPL1, NGFR, NOTCH1, SNX3, MIMS2, EMD, ZCCHC8, MKI67, EDA, SYVN1, SUN2, STX17, SYNE1, TRIM32, PNPO, FKBP14, GMCL1, MSMO1, DERL1, PIP4K2A, NPAT, ARL6IP6, RILP, POT1, PIP4K2B, DUSP3, MARK3, TFIP11, MGST3, METAP2, ELOVL5, ATP5F1D, UBE2K, SCRIB, SLC16A7, DAZAP2, ERGIC3, SPRED1, SQSTM1, PLSCR1, STAT3, COQ9, JAGN1, TJP1, UBR1, ALG5, HLA-C, TMEM80, SLC1A5, LAMP1, KLF11, TIMMDC1, TCTN2, STX1A, TMEM205, ESR1, CANX, SMG1, CREB3, CYB561, EBP, YKT6, VAV3, NAA50, GOLT1B, CSGALNACT2, KASH5, RPS6KC1, FBXL4, PIP4K2C, APP, SKP1, TCTN1, KLHL20, KEAP1, PECAM1, COPS7B, HMOX1, SPINT2, HNRNPH1, TBC1D22B, USP20, BCAR1, TGFBRAP1, PMVK, ASL, TMEM63A, BID, FBXW11, SLC39A8, CAV3, PRKAA1, GABARAPL2, TCTN3, TMEM14B, RUSF1, RAB9A, AQP6, UVRAG, TMEM216, CUL3, SEC11C, DISC1, GBE1, TMBIM6, ISOC2, BLVRB, VPS11, NRM, VIM, CLCC1, CHMP4A, YWHAB, CUL1, CBFB, WDR6, PVR, CYBRD1, TSPAN15, ZNRF4, HRAS, GSTM1, EZR, DRD2, SLC10A1, STIM2, SAMTOR, TMEM43, ADAM33, TSG101, SEMA7A, DNAJB6, USP54, ACADS, SH3GL3, FTSJ1, CYP51A1, TERF1, COX15, VDAC1, FAM174A, GSN, PARVA, SRPRB, HMGN2, VPS39, TBXA2R, MPPE1, UGP2, PKD2, CHMP6, TEX264, COPB1, PDIA6, AGO3, ARHGEF1, PIK3CA, HSCB, ARHGDIA, PTPRG, MAPK8, ECPAS, RAB5C, RBM14, BTRC, SMO, ARL13B
